Paper: PMC10547148
Gene lists read by software from the paper's tables and supplementary files (Rummagene). Names were converted to human gene symbols, whatever the organism studied; row order is not kept.

Column: Table_2.docx-0-CD73
Caption: Click here for additional data file
Genes (5): FLT4, SFTPC, HMGB1, HIF1A, ICAM1

Column: Table_2.docx-0-HSP70
Caption: Click here for additional data file
Genes (5): ANXA6, HLA-A, CD9, EGFR, CD80
